Source: Rummagene, which extracts columns of genes from supplementary tables. Genes are given as human symbols even where the study used another organism, and not in the table's order.

Genes (9): ACTN1, ANKRD28, CTSB, PRRX1, SCN5A, DPF3, SCN10A, TTN, NEDD9
Column: v319.xml-Table_1-Nearest_Gene

Paper: PMC11187659
